Paper: PMC9616701
Gene lists read by software from the paper's tables and supplementary files (Rummagene). Names were converted to human gene symbols, whatever the organism studied; row order is not kept.

Column: 11764_2022_1275_MOESM2_ESM.docx-0-Unnamed_5; 11764_2022_1275_MOESM2_ESM.docx-0-Unnamed_6
Caption: to the unmet supportive care needs of the included studies is in Supplementary Tables **2**  Supplementary file2 (pdf 47 KB)
Genes (6): F8 F5 ATP5PF F3 F2 F7
